Paper: PMC8616545
Source: Rummagene, which extracts columns of genes from supplementary tables. Genes are given as human symbols even where the study used another organism, and not in the table's order.

Column: LSA-2021-01246_TableS4.docx-0-Marker
Genes (7): GAPDH, HMGB1, IL6, MRC1, MUC1, MUC5AC, PTPRC
